Paper: PMC12903644 (part 3 of 4)
Gene lists read by software from the paper's tables and supplementary files (Rummagene). Names were converted to human gene symbols, whatever the organism studied; row order is not kept.

Column: 12967_2025_7606_MOESM3_ESM.xlsx-Down_Regulated-Gene_Symbol
Genes (2116): CLYBL, CDK1, DHRS11, PCDHGA2, C21orf58, NAP1L5, ARL13B, FUCA1, HLA-DPA1, LRRIQ3, GCFC2, DPH6, EXOSC9, PRNP, ORC6, LYAR, SMOC1, NABP1, IQCC, CCN1, PCDHB11, MMP16, SCUBE1, CHST4, DLD, CASP10, SELL, NTRK3, SLF1, WDR91, FARSB, FAR2, MFAP3L, URB1, H2BC7, LZTS1, CC2D2B, PIGX, SHLD3, SCLY, KANK1, BAZ1A, ATXN7L3B, BCDIN3D, SRD5A3, RHOJ, LHX4, PLK4, C2CD5, H2AZ2, TMEM267, ACVRL1, TM4SF1, BTNL9, GART, HGSNAT, LRRC51, H2BC3, KCNN2, AUNIP, ANKRD44, NUBPL, HMBS, ZNF514, HOXA1, ZSCAN2, VPS33A, STXBP4, PSMD1, PDSS1, ZBED11, H4C12, FZD1, GLO1, TP53I11, MSH5, MAGEF1, TMED6, TRHDE, TOMM40L, JPH2, HR, TNFSF4, ATAD3A, CFAP263, MKX, C21orf91, KLHL27, ZNF287, GOT2, HEATR1, TRIM14, CNDP1, ALDH3B1, DSCC1, PIGS, MT-ND5, CDNF, PCDHA11, H2AC15, ZSWIM3, SMIM30, PTER, LRRC1, WDHD1, H2BC17, KDR, SLC25A15, CREM, DARS2, ADGRA3, GGACT, SNRNP40, CDCA7, KRTAP2-3, CDC6, IVD, MMS22L, POLD3, MBLAC2, CETN3, ANGEL2, TTPAL, GINS3, NADK, ALKBH8, SYT16, H2AC13, FAM86B2, LCMT2, SRBD1, PARN, KCNAB3, PCDH18, LNP1, E2F2, H4C1, H2AC20, CARMIL1, PHF6, POLA1, TMEFF2, KCNQ5, ZNF485, H3C8, EXOSC6, ZNF347, CD163L1, LOC728743, EN2, GRAMD1C, KCNQ3, H2AC8, PLCB2, CYP20A1, FCSK, GINS1, PCYOX1L, PEPD, SNCA, ABCA8, SLC49A4, PTN, AK7, USP26, CLCN4, DUSP19, GDPD1, SMKR1, ZNF100, PLA2G4A, NME1, UBE2D1, DNAAF10, TPO, PCSK5, RORC, TMEM131L, AGK, MARS1, CNTNAP2, ACAT1, TMEM218, ERBB4, CENPM, TMEM33, EDN1, CDHR2, CATSPERQ, FMO5, ZBTB24, CACNA2D4, CYREN, BORCS7, KICS2, CTSS, PCDHB10, GPM6A, ZSCAN32, FIRRM, NWD1, GBP4, BMPR1B, CLDN4, ZBTB32, TOP2B, HDHD2, ARHGAP24, CENPW, AIFM1, IFIT1, SH3BGRL2, C2orf68, C11orf16, LRRC8B, FDXACB1, SKP2, ANXA7, POP1, SOAT1, ZNF606, EMB, IDE, SRSF2, SLC46A3, RNF170, GOT1, CEP162, DSN1, ETFBKMT, DNA2, CCNE2, NXT2, SLC30A8, GLIPR1, HARBI1, DCPH1, DHX35, OSGEP, FSBP, TRIM27, NCAPH, RAB31, ALDH6A1, PCDHB9, TRUB1, DLG3, PCYT2, CSRNP3, CFAP69, NHLRC2, HOXC8, SAXO6, TRPM6, LARS1, PLXNA2, KLHL18, AIFM3, ABCA13, NMI, RIOK1, RBM8A, COQ7, USP13, AP5M1, UHRF1, METAP1D, IL1R2, TOR3A, RFC4, PTGES2, CRYBG1, ZNF780A, GMFB, CCDC71, BCS1L, H4C14, DBR1, SMIM12, SAMD9L, DCLK1, SLCO2A1, BLVRA, USP46, OSBPL3, PIH1D2, PCDHA10, LMOD1, PURB, RAD51AP1, PPCS, PBK, MCM4, LARP7, DKK1, ZNF518A, SLC39A10, MAPKAP1, GLIPR1L1, ISL2, RAG2, UBLCP1, TMEM237, IL18R1, STOML1, RAPGEF5, GPR180, ZNF268, SIX1, PRUNE2, APOC1, FKTN, PMS2, XYLB, TKFC, C2orf78, XKR3, SLC26A2, CCDC122, FAM78A, ZWINT, ERI2, SNAPC5, SPRYD4, GEN1, SMC6, AP3M2, PCDHGB1, RASSF9, ADGRL4, ANKRD7, NOP56, DROSHA, NUP88, COA7, FASTKD3, PXMP2, MAN1A1, ACTN4, C1GALT1C1, SLC39A3, MNX1, H2AC4, ERCC8, MDFIC, NKX3-2, NDRG4, RXYLT1, CDCA4, PRPF40B, PRORP, GDF7, GPR68, RBL1, ADGRA2, CDC14B, SMARCAD1, H2AC6, MGME1, PBX1, UCK2, NUP93, RHOBTB1, ZBED3, CYSLTR1, UNC5C, MAP2, HSP90AA1, ZNF608, CARD6, ZNF239, STMN1, MAT2A, TGS1, OCA2, FLAD1, SLC35A4, OAS1, RUVBL1, L3MBTL2, IMPACT, CCDC71L, BCL2, RNF125, MBOAT1, COPG2, C3AR1, CCDC102B, PUS7L, ALG14, FAM111A, SPRING1, GFM1, GFM2, FICD, PCDHB15, LRIG3, PAQR8, PRSS12, DSE, SFXN5, CTSO, ASF1B, RXFP4, SOCS2, ZNF670, SHMT1, MON1A, FASN, DTD2, REXO5, PPP1R3D, E2F6, TRDMT1, C17orf75, ITGB8, SRGN, CHAC2, SLC68A1, TSEN2, LYRM7, KCNIP3, MPV17L2, SPMAP2L, TMEM126B, ARL4A, COG2, BTBD8, PARP1, TMEM128, HRK, AGMAT, RDM1, SCG2, PZP, ATP2B2, ZIC4, MRAS, PCDHB12, ARHGAP15, PUDP, PI4K2B, NOS2, ZNF319, ZFP62, ACSL1, HEATR5A, CENPQ, UNC80, POLR1B, UCP3, LRRCC1, PLAU, ASRGL1, GIMAP2, PRDM5, TRIM31, DEPTOR, NCAPG2, PNPO, BORCS5, MCM10, FUS, KIF6, DFFA, LFNG, H2BC18, CELSR2, KRCC1, H2BC13, BPGM, PAX3, SRSF7, HS6ST2, HTR2C, AMD1, SLC19A2, ALPK1, MELK, CMSS1, NALF1, QTRT2, PTCD2, DOK6, LARP4, IFNL4, TANGO6, RBBP6, RRS1, TRIM49, KIAA0825, DCLRE1B, ST8SIA5, SLC5A6, SPRTN, AGPS, TFDP1, ATAD5, SIGMAR1, SLC7A2, IFI35, SGCZ, PIGM, PXMP4, NOP16, SLC25A16, THOC3, TCEANC2, IFRD2, VARS1, TMEM17, CAD, PSMC3IP, GLDC, IFI44, COPS7A, NR1H3, CYB5R5, ZCWPW2, MRS2, MLH1, TYW2, DDX60, SDAD1, TIMMDC1, IFI16, PDHA1, BMAL2, DMD, WRN, H2BC11, SMARCD2, PADI1, ANKRD31, PIGW, EDEM3, ZNF260, NLRX1, MPP7, IKZF1, ZNF367, PLGRKT, COMMD2, PRKDC, MCRS1, DEPDC1, KRT7, SOCS4, KRT80, GK, ELAVL2, ALDH4A1, FBXO39, FOXQ1, ABAT, OXCT1, ZNF620, CRHBP, FERMT1, SEH1L, EID2B, PLEKHA6, AASDHPPT, SERF1B, WBP4, CAPS2, GLRX5, MSTO1, CYB5A, DYNLT1, MCM7, CYCS, SAMD9, TM7SF2, SPTBN2, MAG, PSG5, ENDOD1, FAM20B, MYBL2, HMGB3, TSPOAP1, SLC35B4, LRRTM4, PDCD1LG2, KIAA0040, LPXN, H2BC8, MSRB3, WWC3, SEMA3A, HAUS8, LYSMD4, AMIGO1, RASGRF1, BYSL, DNAJC11, SCYL3, NBPF3, H2AC16, DUS4L-BCAP29, SPRY3, CHML, ADHFE1, RUMY1, ARHGEF28, CASP1, MCM9, PPM1K, SRGAP1, ACADM, TAF6L, PYGO1, NNMT, DKK2, TMEM62, CIITA, GABRG3, AMDHD2, FGF2, HNRNPH2, SYNJ2BP, SUOX, USP45, MOCOS, HERC6, PLEKHM3, BBS10, F2RL3, KIF20B, ZNF551, LY96, ZNF572, ZNF738, FAABTP, B3GALT9, HNRNPAB, TRAIP, TTC32, AVIL, SAMHD1, GPAA1, ADAM22, PGAM5, FBXO36, SLC7A11, NTN4, GPR158, AKR1B1, EYA1, HSD17B4, SELENOI, H2AC14, MYL12A, UBE2T, MIS18A, KCNMB1, TSPYL4, CMKLR1, PLAAT4, CD99L2, DLX1, KBTBD11, SUV39H1, SMIM19, SPIN4, SLC20A1, NEK4, AGBL3, ABCA3, LACC1, ABCC4, RRP15, NRROS, ASAH2, H3C2, CABLES1, LNX1, TCTN3, IQCH, SLC9A9, NCBP1, ANPEP, UMPS, LGMN, NF2, ZNF689, SLC6A17, SLC9B2, CDH8, MZT1, DUS2, ERCC4, FEN1, MAT1A, ANAPC13, ABCB10, MT-ND2, CNTN4, ATAD2, VANGL1, SYK, MYBL1, ISL1, SLC36A1, MCM8, RCN2, CHTF8, EXO1, PLIN4, RPGR, DIAPH3, AGL, H4C8, ANP32E, RANBP1, SMIM10, TTLL11, SLC25A35, ADAMTS3, SETD7, RNF43, BMP6, SDC1, AGA, CABYR, RPGRIP1L, SLC27A4, SLC25A13, PET117, QNG1, WWOX, H2AC11, ALG1, RFX5, GK5, PCBD2, SLC35D4, P2RX5, ME3, METTL2B, LAPTM4B, RTN4IP1, ERI1, NDUFC2, FRAT1, CPM, HSPA4, NAE1, DDX10, RAB23, C19orf73, TYRP1, RBM12B, LIN52, PDGFRB, S1PR1, MTRR, LCP1, NUDT12, ARL15, FAM217B, TFPI, PSAT1, ANK3, H4C15, TMCO4, LETM1, TMEM220, TEDC2, CBR4, RFT1, KRT222, ENTPD5, PSMB3, PRIM1, RPUSD2, STEAP1, BRCA2, MAPKAPK5, TRIM74, RIN2, EPHA4, JRK, WDR31, OSGEPL1, MCCC2, DNAJC10, ZNF391, PIK3R4, SCFD2, FAM184A, CADM4, EID2, TRA2B, KCNIP1, ZNF599, CDC25A, HMGB1, PARS2, H4C4, LPAR4, NDOR1, TNFRSF21, IRX5, LMO3, IRAK1BP1, C4orf33, SNX19, FOXP2, DCLRE1A, SEPHS2, PTPRD, TBC1D7, VWA5A, AP5S1, ITGA4, THBD, H2BC12, KNOP1, LRP1B, RPS6KA5, EIF4EBP2, C5orf24, DCTPP1, RNFT1, TAF7, INTS9, CPSF2, CENPK, EIF5A, SLC25A20, TWNK, MYB, MMD, AP4B1, POGLUT1, SLC45A4, DLC1, CCNJ, RMI2, SERTAD4, SLFN12, ZWILCH, DISC1, ZBED8, NPTX1, SLC9A8, GTPBP10, DYDC2, MTFMT, SRM, MTRES1, MECR, NDUFAF1, H2AZ1, KITLG, MRPS10, RFWD3, CEMIP2, ACCS, MRFAP1L1, TMX3, ZNF232, NIPAL1, SLC27A3, ZNF385D, TMEM209, VBP1, TSHZ1, TDRKH, VPS50, NALCN, SPRYD3, XRCC2, H2AC21, HAUS5, PSG1, FBXO4, THEM4, CCDC169, PTGES, RFPL4A, DDX11, APOL6, SH3TC2, EPB41L3, CALCRL, EIF5AL1, SCO1, PNO1, GUCY2C, IL7R, ZNF660, MCM3, UBA7, COMMD4, C1QTNF2, GJC3, ITGA10, MRM1, TEK, RAG1, NEK5, ZNF772, SCRN3, STK38L, ACSM3, TK1, PHOSPHO2, TONSL, AIRIM, INTS14, GPR151, STEAP2, MLYCD, B3GALNT2, C6orf120, UNC5A, TSLIG3B, PSME3, RANBP6, TMEM154, CBY1, PLPP6, MRPS17, ZNF396, DTL, GABRA3, AASDH, XPO4, NASP, LRRIQ1, TJP1, TPCN1, FANCI, RHBDD3, MCM2, VMA21, GSPT2, TIGD6, NTHL1, CBX5, FZD6, ASPNAT, KIF11, MTOR, LLPH, XNDC1N, DDX28, FBXO5, EXOC2, SEMA3E, TYRO3, RHOQ, ASAH2B, ANKEF1, RRM1, BDKRB2, COLGALT2, PDE4D, TARBP1, ZMAT1, BLM, CHST14, CENPH, CCR1, SPAG1, NCAPD3, API5, HIGD1A, SNRPD1, WDR3, RBBP8, GPR17, KLF15, KIF13B, PITX2, GNB3, ANAPC5, MX1, BAG2, GTF2H2, HOXA10, ZNF519, DHX33, SUSD5, QDPR, CDC42EP3, TAP2, EFR3A, MRPS28, RAD21L1, PDGFB, GCNT2, ERCC6L, PLXND1, SPP1, EXOC6, PDIK1L, SNCAIP, MCTP1, ZMPSTE24, ANTKMT, ZNF704, CACNB2, DOCK10, MPHOSPH6, CYP3A5, FKBP1C, CFAP157, SLC35C1, MAD2L1, HLA-DRB1, STARD7, STRBP, AAAS, SLC2A4, VEPH1, DNAJC8, DKC1, CACNA2D1, CYP1B1, FUZ, KLHL4, FAM50B, BTD, ALDH16A1, SPDL1, CFAP418, C6orf141, MBP, LRATD2, FER1L5, ACADL, CCT6B, SLX4, PAPPA, RAB40B, CT45A10, PLS1, TRAM1L1, CORO6, NPY1R, MT-ATP6, TBL3, NAT1, POLR3B, ATE1, HMX3, SDK2, CCT5, MIXL1, LEF1, C1QTNF6, DCAF4, CEP41, ZNF362, ASPM, ABHD3, RIOX2, H3C3, FH, C5, DNAH6, NQO1, COX16, PCDHGA10, PCDHA6, GTF3C6, AREL1, ATP2A2, TMCO6, CLSPN, ACSBG2, CD53, BRCA1, BRME1, PRXL2A, ZNF529, POLR2K, ACAD10, LRP8, ZNF75A, THAP2, SETD4, ACTR3B, SPC24, RUMY4, PHTF1, ARL5A, IFIT3, PIGN, APOBEC3B, VSIG10, PIGK, CHRNA5, SERPINF1, ZNF302, ANKFN1, TSPAN19, POLR1F, FKBP7, PCSK7, E2F1, NCR3LG1, ETAA1, TXNDC16, PIEZO2, NLRP10, STMP1, SERPINB8, PIK3AP1, PKIB, PDP1, C4A, TMC6, USB1, CARNMT1, MAGOHB, MAP2K3, ETV1, MT-CO3, CHRNA7, MYH7B, GTF2H3, H2AJ, RFXAP, ZNF681, MOB1A, CYB561, ATP8A1, DMAC2L, CSTF3, TMEM168, DDX21, FERRY3, HESX1, COQ2, PRPS1, HOXD13, KIFBP, H2BC10, NPL, LMNB1, GRID1, SRSF6, LYPLA1, ZNF488, RBM12, H3C12, TIMELESS, TSEN15, ZNF18, ADGRG5, LAMA1, ADGRB3, BRD7, RPA1, FAXC, MANEA, AFG2A, POP5, ITPRIPL1, DHFR, MYO6, CCDC138, ZNF181, HIBADH, CCNO, SALL4, H3C1, MCM6, RCBTB1, PPM1H, TAF1A, CRY1, RAB40A, MAPK10, TMEM186, NOL6, H3-7, IDH3A, ADAM23, RPA2, CA7, SNED1, ARSD, TMEM187, FMN1, DIO2, C15orf62, MOCS3, HAT1, CSF1, ECM2, LRRC17, XPC, CCDC51, LRRN4CL, ADAT2, TNFRSF1B, RABEPK, EPM2AIP1, LRG1, MRPL24, TIGD4, ALG8, OMD, FBXO43, ME2, MOB4, NNT, DNAJC24, CROT, MED4, ENTPD1, PRIMPOL, UTP3, ZNF528, BCLAF1, CDC7, RRP9, ISOC1, HMMR, CCND3, TRMT10C, GIMAP6, MTFR2, RAD51C, FHDC1, SGK3, SRSF1, GPR39, OLFML3, CYP2U1, KSR2, FBXO32, SLC71A2, CASP8, PLK2, BRIP1, EIF2B3, TUT1, CCDC192, WDR88, PDCD11, FAM133A, NUP107, GNPDA1, THAP12, NCOA5, LIG3, ATP6V0A4, CD83, UTP20, H1-5, ZNF41, TEX30, NOLC1, EXTL2, COQ10A, DOCK11, RASEF, NUDT6, PIWIL1, GFOD1, MARS2, BEND3, CDC45, CRACD, CCDC89, CCDC191, TFCP2, PDE4B, DECR2, DYNC2I2, PROM2, C11orf71, C14orf93, TRMT5, WARS1, KYNU, BRMS1L, OGDH, TRUB2, H4C11, THSD7B, HLA-DRA, SUGCT, PPARGC1A, NLRC5, VRK2, TTF2, SESTD1, ALG10, ANXA2R, WDR46, NXPE3, DPH2, MATN2, OTUD6B, NLRC3, EWSR1, NDUFS1, NDUFAF4, POSTN, SLC38A10, SEMA6B, SFMBT1, PPARGC1B, SAMD5, FANCA, LCTL, ATP6V0A2, WDCP, TECPR1, FKBP5, ABHD12B, NDUFAF5, RFK, MT-CYB, CREB3L4, CRELD2, ALG10B, PRMT6, PPIL1, KLRG1, TMEM185B, KIAA1217, TMTC4, C2orf69, ELMOD2, RAD54B, MCF2, SCNN1A, C22orf39, TEX19, SPN, UCP2, MCM5, EPM2A, OAS3, KDM4D, EXOG, PRDX1, H3C15, CFAP57, TMSB15A, TMEM201, CAAP1, PPP2CA, POLA2, UFSP1, PTPN22, DIS3L, FXN, ANKRD29, C4orf46, RBM45, TIA1, ZNF804A, ANKRD16, LIAT1, TMOD2, DMAC1, MLXIPL, HLTF, CD22, DOLPP1, ATR, MIPEP, SPCS3, TSPAN12, TCHP, SYT1, ZNF790, TMEM117, ESRRG, DISP2, WDR35, DEPDC4, RNGTT, HSPE1, RDH10, FTCDNL1, CBX6, IMMP1L, FZD4, IFT27, ZFP69, PRMT9, ARHGEF26, EPHA3, LANCL2, HYKK, HOXD9, DENND1B, ODAD2, SCG5, KCNJ3, TBCE, CPED1, CDK2, SAMD13, POLE, PYCR3, RAD51, ARSB, HACD4, CHRNA10, TRIM68, UTP15, DDX20, DNAJC6, MARK1, ANXA1, GALNT7, ENDOU, AP1S3, H2AC12, PDK4, PCDHGC3, TNFRSF11B, IRF1, MAP10, KRTAP2-4, PPIP5K2, TMT1A, SAMD12, TRMT6, UQCC2, LRRK2, NUP35, CCNYL1, SSTR5, CDKL1, SLC25A33, OR51E2, MYLK3, CNTRL, DNAH7, EML5, PCDHGA11, ADRB1, TADA2A, HSD17B2, HEATR3, TMPO, CFAP299, CELF2, ZNF594, PAK1IP1, PFAS, APOO, NUDT3, BDH1, NUFIP1, MDK, C1orf216, PRH2, SLC25A19, RARB, TACC2, HPS6, ACTL6A, MARVELD1, ALDH1A3, FAM24B, HSD17B6, RNASEH1, RFC3, ERH, EEF1E1, FHAD1, ELOVL6, ABHD11, CARF, FECH, EIF3A, MAGEA1, GSAP, ZNF816, NAAA, HNMT, CARD16, AASS, SOX4, HACD1, ACSL5, DACH1, MBNL3, IFIT2, IFTAP, MBTPS2, AIMP2, TUBGCP3, FOXRED2, TNFRSF13C, MYLK, CENPO, CTBS, FANCD2, MT-CO2, CREB5, VPS35L, PIK3R6, POU2F3, TIMM23B, APOL3, FANCL, THBS4, SETMAR, ELAC2, EME1, ZGRF1, ANAPC15, NSUN6, GCDH, SSPN, DOLK, PCCB, LAS1L, CPT2, NSL1, PKN3, ACAT2, C12orf60, GBP1, PRMT3, PPP1R9A, SELENOP, H3C6, POTEH, CPS1, UBIAD1, ARHGDIB, ABCF2, RIOX1, EHHADH, ING3, MARCHF1, LRRC8D, LBHD1, AIF1L, PSKH1, BACH2, LAP3, MTBP, DGCR8, NSMCE4A, ARSG, PLPP3, SOCS3, NLRP9, DHCR24, KIAA1143, MEGF9, GPR85, ZNF280C, TRIM59, CEP78, AQR, AKR1E2, TTL, PTPMT1, DDIAS, SLFN5, TMEM177, PSPH, PCGF6, CCDC25, PCDHGA6, SLC2A12, THAP10, SIRAL1, PADI3, STN1, DSEL, PPP1R10, PYCR2, NRGN, USP40, KLHL23, PAEP, VCP, EVI2B, SLC38A12, PCDHA2, MRPL16, ZNF107, HLF, SERPINB2, MDN1, RFPL4AL1, ZFAND4, PARP9, CCNB3, ARPC5, ETFRF1, DDX5, WDFY4, PDCD2L, SAMSN1, COG8, GRK3, ADAT1, HEMK2, DUT, OMA1, PEX12, PRDX3, TECPR2, NTRK2, FRMD4B, HINT2, KRT34, DNMT1, FAM111B, ADGRL2, RUMY2, TMEM35A, TIPIN, ABCC6, CYP2R1, HOXC13, DNAH12, DHFR2, LIPH, SPATA1, GSDMD, PEAR1, CHAF1A, TTC12, ZNF19, CCDC150, TMEM175, PAFAH2, ATP5MC1, CPSF3, DCT, DHX58, CHST10, NUP155, NEK9, SPA17, IL1B, ABCB8, PLEKHG4, FER, MMACHC, FAM228B, DBT, KCNJ2, H2AC19, WDR18, ANGPTL2, DHRS7B, BPHL, STEAP1B, NAV3, DCK, GPR19, PCDHGA5, DGKE, PCDH15, DDX60L, WASHC5, PARD6G, KRT81, TLR4, NLRP11, ZNHIT6, PROM1, MOB3B, TK2, ANO5, SANBR, GALNT1, PKD2, DAB2, ZNF221, TFAM, CAMKK2, H3C13, KLHL5, ADAMTS17, EOGT, SLC38A7, RPIA, NSUN3, A2M, CENPV, ARHGAP27, SYBU, TMPRSS15, BIVM, GALC, CHST2, GCA, THSD4, CTH, AKNA, APEH, RUMY3, FAM81A, PSG4, SLC24A1, ADAM11, PDE1A, TLCD2, MRPL13, FGF1, NBN, GAR1, URB2, PHLDA1, MRE11, RMND5B, TRIM45, ELOVL7, GPR63, PCDHGB2, FSHR, MYO1F, LIG4, FGF13, TNFSF8, N4BP2L1, SHC3, B3GALT1, GPD1L, NCKAP1L, FAT2, ADAM28, FOLH1, B4GALT6, ARAP2, GNGT2, C1GALT1C1L, FCGR2A, HSPA1A, TBC1D8, DMBT1, SMC1A, FAM241A, TLR3, PHACTR1, PFKFB2, ALDH1L1, PCDHB13, COLEC12, TTLL1, SV2A, SPATA31H1, TIMM8A, LEPROTL1, ZNF214, GFUS, DCDC2, ALG6, ESCO2, PMAIP1, HSD17B8, ELAC1, HS3ST5, KBTBD6, PASK, ARHGAP11A-SCG5, SMOC2, WDR76, KCNJ12, ZNF300, ENOX2, SMC1B, TTC8, GON7, CNKSR3, RGS5, JMJD8, ADGRL3, HLCS, RLN1, MORC2, NAALAD2, ZNF726, ENPP1, NUDT15, AGFG2, RNF180, LCP2, LANCL1, RP1L1, ZNF724, CUBN, MECOM, LRR1, FAHD2B, CHRNA3, BEX1, TMEM140, ARNT2, CSF2RB, TTC5, ZNF658, IQCE, CTSC, PLAC1, NIPSNAP3A, USP51, NIPA2, HGF, ZNF490, EID1, ZSCAN31, DIAPH2, RAD51D, RAB9B, AP1AR, FANCF, CLCN5, MTTP, PCDHGA8, MT-ATP8, STAG3, ZNF892, ARMCX4, HECW2, CNDP2, CCDC39, WNT3, IFT56, CHAF1B, DCAF17, TRAK2, PDF, RABL3, CTPS1, HOGA1, PITPNA, C4B, ARHGAP28, PCDHA4, DAGLA, VKORC1L1, KIAA0586, HELLS, ZNF843, CNTD1, MYPN, KAT14, ZNF839, DTWD2, GTF2H2C, RNF157, PLXNC1, NIT2, CSTF2, AMACR, PDE7B, COX18, H2AX, CHRND, POLR3K, FAM86B1, FARP2, SMAD1, GCH1, PCDHGB3, POLR1A, SNRPD3, TOE1, H3C14, ABCD3, TENT5B, PXDNL, GINS2, ACBD7, TFDP2, EPHX4, LIG1, H3C10, CFAP54, GOLGA8N, CRADD, SPPL2A, TLL2, BEX5, RAB26, PRKACB, ACSL3, DERA, H3C7, CHTF18, NEK8, STAT2, ZNF684, NUTM2E, EDNRB, TMEM181, OSTM1, RNFT2, TRIB1, PCDHGB7, RTP4, NAXE, ZNF585B, MAK16, IL5RA, POLE2, MKS1, IFIH1, AXL, RWDD2B, VSNL1, ID3, CFAP126, GCSH, RIBC2, ZNF879, MTAP, KNTC1, MCAT, MREG, SFXN2, BDH2, UTP11, INO80C, NUP42, FOXC1, WDR12, ANKRD28, CASTOR2, GUCY1B1, ZNF618, EEF2KMT, LYRM2, KLHL42, SAE1, TRNT1, SCN5A, APOL1, MGA, SLC4A4, PDE8B, TXNRD3, ADCK1, HHEX, SDHAF4, ZIC5, EBNA1BP2, OLFML2B, PPIC, CDC123, ELMO1, MR1, PAQR3, CLASP2, MEF2C, PYM1, KRABD2, WDR77, HNRNPM, CNPY2, SPATA17, ASB13, OAS2, TASOR, HGH1, PPM1L, MSH2, SPC25, HDAC9, RAD54L, SLC16A9, PGBD4, IER3IP1, CEBPZOS, TMT1B, COQ3, HERC2, GPAM, CMTM6, ZNF416, PLCH1, PCOLCE, NHERF1, EXO5, BRI3BP, OR51B2, GALNT15, PDCD4, APIP, CD74, NUP37, ZNF501, PCNA, ADSS2, MYCBP, ASF1A, SKIDA1, C2orf72, TXNDC9, ERLIN2, NTNG1, MAP3K5, DNAJC12, GEMIN6, B4GALNT1, FDPS, SPTLC3, ZNF829, YWHAB, TCOF1, GDPGP1, DFFB, RBM24, AZGP1, EVI2A, SLFNL1, LPCAT3, LBR, NIP7, GINS4, GUF1, MILR1, ALDH1B1, DNPH1, UBE2D4, NFE2, KBTBD8, PROZ, MPP4, ZNF266, ZNF641, PIK3R3, CREB3L2, PANK3, RYR2, PYDC5, CNOT6, SYCP3, MRPL42, ATRIP, ZC3H4, TPK1, ACACA, HSPBAP1, STRIP2, PEX7, RAB28, PRDM8, POLR3G, OR10H5, G0S2, WDR4, OPLAH, ATF7IP, SGCD, GRM8, COMMD8, EPX, TARS2, ANKDD1B, MORN4, L3MBTL3, HECW1, CHUK, PCDHB14, HFE, KLHL12, NAPRT, PDE3B, LTV1, SYNJ2, PODNL1, GDAP1, PUS1, GVQW3, CD177, EMP2, DCPS, BKGD, SLC35G1, ZNF493, SRSF8, LUM, FABP6, ZNF786, FOXRED1, OGFOD1, TRANK1, ICMT, MACC1, CHAMP1, SRPK1, MYBBP1A, PNPT1, SYCE2, ATPSCKMT, MT-ND3, NAGLU, RECQL4, ERICH6, ARHGAP18, H2BC9, ZKSCAN3, SFPQ, KRTAP4-8, SUPT16H, CSTF2T, BGN, ZBTB9, LYPD6, NAPEPLD, ITGA6

Column: 12967_2025_7606_MOESM4_ESM.xlsx-HALLMARK_HYPOXIA-SYMBOL
Genes (198): MT2A, PLAC8, B4GALNT2, S100A4, RORA, TGM2, JUN, ADORA2B, P4HA2, PAM, CASP6, ZFP36, LDHC, CCN1, PFKP, ALDOB, P4HA1, FOXO3, GLRX, ERRFI1, NDST2, CHST3, LXN, PGM2, BHLHE40, TPST2, SELENBP1, KDM3A, CDKN1B, TPD52, HK2, HSPA5, IL6, ATF3, JMJD6, NR3C1, LARGE1, NDST1, VLDLR, MAFF, PIM1, GYS1, STC1, ISG20, TPI1, EFNA1, PDK3, PPP1R15A, NFIL3, TGFB3, DDIT4, F3, PPP1R3C, MAP3K1, CCN5, PLIN2, BGN, IGFBP1, PFKFB3, GRHPR, SLC6A6, GAA, ANXA2, CHST2, VEGFA, FOSL2, CA12, ENO2, SERPINE1, STC2, EFNA3, UGP2, SCARB1, KIF5A, PKLR, TES, CDKN1C, PGM1, CSRP2, ADM, AK4, MYH9, CAVIN1, PDK1, KLF6, HACL2, GPC1, ACKR3, ATP7A, TPBG, ZNF292, MXI1, ANGPTL4, BRS3, SLC2A1, ETS1, HOXB9, SDC2, SLC37A4, KLF7, PKP1, EGFR, ANKZF1, WSB1, AMPD3, CCN2, SULT2B1, CITED2, BNIP3L, NDRG1, NOCT, FAM162A, GALK1, PDGFB, BTG1, TMEM45A, SDC3, FBP1, HK1, TGFBI, PFKL, DTNA, HDLBP, SLC25A1, COL5A1, HEXA, VHL, ALDOC, SIAH2, PCK1, GCK, DUSP1, IDS, TKTL1, IER3, PNRC1, SRPX, GPC3, GPI, EXT1, ERO1A, DDIT3, KLHL24, TIPARP, DCN, CAV1, IGFBP3, AKAP12, BCAN, SDC4, LOX, HMOX1, IRS2, MT1E, GBE1, EDN2, TNFAIP3, MIF, B3GALT6, RRAGD, LDHA, DPYSL4, INHA, GAPDHS, CP, NCAN, KDELR3, PGF, GPC4, PGK1, SLC2A3, CXCR4, RBPJ, PRKCA, FOS, PYGM, NAGK, XPNPEP1, ALDOA, NEDD4L, GCNT2, CDKN1A, PPARGC1A, PHKG1, ENO3, PLAUR, BCL2, CAVIN3, HAS1, GAPDH, ENO1, PRDX5, CCNG2, STBD1, LALBA, SAP30, SLC2A5, PPFIA4

Column: 12967_2025_7606_MOESM4_ESM.xlsx-HALLMARK_TNFA_SIGNALING_VIA_NFK-SYMBOL
Genes (193): IFIT2, SGK1, NR4A1, MAP3K8, SERPINB2, ZFP36, DUSP2, TNFAIP3, PTX3, PDLIM5, SERPINB8, HES1, REL, SIK1, LAMB3, TUBB2A, FOS, TSC22D1, IL1B, NFKBIE, NFKB2, EHD1, SMAD3, ACKR3, BCL6, SLC2A6, MAP2K3, CXCL10, NFKB1, CDKN1A, BCL2A1, F2RL1, CXCL1, RIGI, SNN, RELB, SQSTM1, F3, BIRC2, SOCS3, PLAU, IER5, SPSB1, AREG, TRAF1, SDC4, NR4A2, B4GALT5, CSF2, FOSL2, JUN, TGIF1, GPR183, BTG1, MARCKS, NR4A3, TNFSF9, PANX1, NINJ1, BMP2, PDE4B, DENND5A, TRIB1, ICOSLG, SERPINE1, RCAN1, YRDC, TLR2, IL23A, SAT1, EIF1, TIPARP, KLF2, IRS2, PLEK, EFNA1, TNFAIP8, MXD1, FOSL1, CCNL1, LIF, PMEPA1, CCN1, NAMPT, STAT5A, PLPP3, CD69, RHOB, CXCL2, B4GALT1, EGR3, KDM6B, GEM, DUSP1, PLK2, PNRC1, CD80, TAP1, FJX1, CCL20, SLC2A3, CCND1, CLCF1, JUNB, PTGER4, ATP2B1, LDLR, CEBPD, GCH1, PHLDA2, CSF1, KYNU, TRIP10, PHLDA1, CXCL6, VEGFA, GADD45A, CCRL2, DNAJB4, BTG2, ID2, PPP1R15A, IFIH1, FUT4, RNF19B, BCL3, IFNGR2, MCL1, RIPK2, IER3, BHLHE40, ATF3, CXCL3, LITAF, CFLAR, RELA, TANK, IL6, GFPT2, EGR2, SPHK1, IL6ST, HBEGF, PTPRE, TNF, G0S2, FOSB, TNFAIP2, TNC, ZBTB10, CD44, GADD45B, BTG3, KLF4, INHBA, NFAT5, MAFF, PLAUR, SLC16A6, JAG1, IL18, CCL5, EDN1, MYC, NFE2L2, IL1A, IL12B, ICAM1, BIRC3, KLF9, CEBPB, IL15RA, DUSP5, DRAM1, IL7R, IRF1, CCL2, ZC3H12A, DUSP4, TNIP2, NFKBIA, PFKFB3, IER2, TNFRSF9, ABCA1, CD83, KLF10, TNIP1, KLF6, EGR1, PER1, NFIL3, ETS2

Column: 12967_2025_7606_MOESM4_ESM.xlsx-HALLMARK_P53_PATHWAY-SYMBOL
Genes (196): POM121, UPP1, CCP110, STOM, TXNIP, MKNK2, HRAS, CTSF, TAX1BP3, NUDT15, BTG1, IRAK1, TOB1, HDAC3, H2AC25, NOTCH1, TCN2, CDKN1A, BMP2, MXD1, CSRNP2, CD82, MDM2, CCNK, FOS, PDGFA, ITGB4, SLC7A11, AEN, VDR, VWA5A, BTG2, AK1, LIF, SLC3A2, POLH, PTPRE, CTSD, STEAP3, IP6K2, CDH13, GADD45A, FGF13, PLK3, RRP8, SAT1, ST14, RRAD, TSPYL2, SEC61A1, FBXW7, ZFP36L1, SOCS1, CCND2, NUPR1, SLC19A2, IER5, CDK5R1, GPX2, ZMAT3, ZNF365, BAIAP2, KIF13B, EPS8L2, TRAF4, TNFSF9, KRT17, FUCA1, TGFA, SLC35D1, RGS16, RETSAT, ADA, RAP2B, BAX, TPRKB, RHBDF2, JAG2, S100A10, PMM1, DCXR, TP63, CLCA2, RB1, F2R, NOL8, CCND3, DDB2, EPHX1, RAD51C, H1-2, PTPN14, ELP1, LDHB, CYFIP2, DGKA, GLS2, TRAFD1, OSGIN1, ABHD4, NDRG1, TCHH, SESN1, FAM162A, PPM1D, RPS12, NHLH2, RAD9A, DDIT4, PITPNC1, RCHY1, ABAT, ZBTB16, EI24, S100A4, GM2A, TRIB3, TNNI1, HMOX1, PLK2, SPHK1, HSPA4L, CGRRF1, ERCC5, PERP, CCNG1, HINT1, HBEGF, SFN, KLF4, WRAP73, DRAM1, NINJ1, APAF1, PRKAB1, ATF3, PROCR, PRMT2, VAMP8, RPS27L, DNTTIP2, RALGDS, TPD52L1, MAPKAPK3, SERPINB5, RXRA, PHLDA3, SP1, BLCAP, RAB40C, ANKRA2, TSC22D1, PCNA, WWP1, DEF6, ACVR1B, ABCC5, JUN, IRAG2, RPL18, MXD4, DDIT3, COQ8A, EPHA2, CDKN2AIP, PPP1R15A, H2AJ, APP, XPC, TRIAP1, HEXIM1, ALOX15B, CASP1, ISCU, FAS, KLK8, TM7SF3, TAP1, PIDD1, IER3, RACK1, FOXO3, IL1A, PLXNB2, CEBPA, RPL36, TM4SF1, CD81, INHBB, FDXR, SDC1, TGFB1, RNF19B, BAK1, SERTAD3, TP53

Column: 12967_2025_7606_MOESM4_ESM.xlsx-HALLMARK_GLYCOLYSIS-SYMBOL
Genes (198): TGFA, RARS1, ECD, RPE, CDK1, CHST1, CHPF2, PGAM1, NDUFV3, LHX9, SLC25A13, BPNT1, ANGPTL4, HS2ST1, B4GALT7, LCT, LDHC, EGLN3, GALE, SOD1, CHST4, ZNF292, NSDHL, CLDN9, GOT1, ARTN, PPP2CB, ALDOA, DSC2, SLC16A3, GAL3ST1, B4GALT1, EFNA3, VLDLR, B3GNT3, AK3, SRD5A3, SLC25A10, P4HA2, ALDH7A1, AK4, CHPF, ALDH9A1, QSOX1, IER3, PPIA, NASP, CYB5A, HOMER1, DDIT4, B3GAT3, SDC1, TALDO1, PGLS, NANP, MDH2, KDELR3, VEGFA, STC1, TPI1, HSPA5, TKTL1, LHPP, GNE, TPBG, MXI1, B3GALT6, NT5E, RBCK1, ALG1, ANKZF1, HAX1, CACNA1H, PAXIP1, AKR1A1, ME2, MIF, ISG20, CHST6, SPAG4, CLDN3, AGRN, DEPDC1, PAM, MED24, CHST2, GMPPA, NDST3, GYS2, DCN, KIF2A, EXT2, GFUS, PMM2, GNPDA1, GPC3, GFPT1, CAPN5, PLOD1, VCAN, GOT2, PKM, PPFIA4, IDH1, PHKA2, SDHC, AURKA, B3GAT1, TPST1, ADORA2B, GYS1, ELF3, CASP6, NOL3, HMMR, TGFBI, CHST12, FAM162A, GCLC, ENO1, SDC2, STC2, PFKP, IDUA, FKBP4, PRPS1, ERO1A, SLC37A4, GPC4, ME1, PSMC4, PGK1, CD44, SLC35A3, GLCE, DPYSL4, MET, DLD, HS6ST2, CITED2, RRAGD, AGL, GAPDHS, ANG, CLN6, IGFBP3, PYGB, PKP2, CXCR4, GPR87, PDK3, B4GALT2, COL5A1, GLRX, CENPA, ALDOB, PGM2, SDC3, LDHA, PC, COPB2, GMPPB, POLR3K, BIK, CTH, SOX9, IRS2, FUT8, PLOD2, ABCB6, STMN1, P4HA1, FBP2, MPI, EGFR, SAP30, HK2, MDH1, KIF20A, COG2, IL13RA1, GALK1, MIOX, PFKFB1, G6PD, XYLT2, EXT1, B4GALT4, GUSB, GPC1, MERTK, TXN, UGP2, ENO2, HDLBP, ARPP19, GALK2, PYGL

Column: 12967_2025_7606_MOESM4_ESM.xlsx-HALLMARK_MYOGENESIS-SYMBOL
Genes (194): OCEL1, MYH4, KLF5, SPTAN1, PYGM, MYBPC3, FLII, ANKRD2, GADD45B, DMPK, CKM, LARGE1, AEBP1, COX7A1, MYH1, NOS1, MEF2C, ACSL1, ADCY9, MYOG, PC, ENO3, ACTN3, TPM2, NAV2, SIRT2, LPIN1, PKIA, ATP2A1, TGFB1, ACTC1, IGFBP7, MYLK, TAGLN, MAPK12, GSN, SPARC, PPP1R3C, MYOM2, SCHIP1, SOD3, NCAM1, KCNH1, MYL11, CDKN1A, CHRNG, SPEG, APOD, GAA, IGF1, CHRNB1, MYO1C, BAG1, ITGB4, AGRN, TNNC2, PVALB, AK1, STC2, MYBPH, RIT1, SYNGR2, SVIL, IFRD1, SH2B1, ITGB1, CFD, DENND2B, ABLIM1, PICK1, HSPB8, PLXNB2, SLN, PDLIM7, VIPR1, CNN3, DMD, GJA5, LSP1, SGCG, KCNH2, EPHB3, EIF4A2, ITGB5, TNNC1, CKB, ACHE, MEF2D, IGFBP3, SPHK1, PRNP, SLC6A8, AGL, CSRP3, COL6A2, CKMT2, MYF6, BDKRB2, SORBS3, CTF1, FKBP1B, PDE4DIP, RYR1, AKT2, TEAD4, MYH8, ITGA7, PFKM, MAPRE3, CACNA1H, MYH11, MRAS, FOXO4, GNAO1, CRAT, CD36, MYL3, LDB3, LAMA2, FGF2, CLU, HBEGF, COL3A1, FST, CDH13, HRC, SPDEF, CAMK2B, RB1, MB, CAV3, SGCD, PTGIS, SCD, MYL4, TCAP, KIFC3, ACTA1, GABARAPL2, NQO1, MYL2, TPM3, BHLHE40, COL6A3, PPFIA4, FHL1, COL15A1, DTNA, ATP6AP1, SH3BGR, MYH3, COL4A2, BIN1, GPX3, PSEN2, SORBS1, SSPN, DAPK2, WWTR1, DES, APLNR, CHRNA1, ADAM12, FXYD1, MYH2, ERBB3, MYH9, MYL6B, SGCA, REEP1, FABP3, PTP4A3, COL1A1, MYOM1, TNNI1, TPD52L1, HDAC5, ACTN2, TNNT1, TNNI2, MEF2A, TNNT3, NOTCH1, MYL7, APP, COX6A2, FDPS, EFS, SMTN, CRYAB, MYH7, TSC2, TNNT2, CASQ1

Column: 12967_2025_7606_MOESM4_ESM.xlsx-HALLMARK_HEDGEHOG_SIGNALING-SYMBOL
Genes (36): TLE3, DPYSL2, UNC5C, SLIT1, CRMP1, CELSR1, OPHN1, GLI1, HEY2, PLG, L1CAM, RASA1, SCG2, THY1, SHH, ETS2, CNTFR, VLDLR, CDK6, PML, ACHE, TLE1, AMOT, NF1, RTN1, HEY1, MYH9, CDK5R1, LDB1, NKX6-1, ADGRG1, VEGFA, NRCAM, NRP2, PTCH1, NRP1

Column: 12967_2025_7606_MOESM4_ESM.xlsx-HALLMARK_UV_RESPONSE_UP-SYMBOL
Genes (153): FURIN, ALAS1, NR4A1, ASNS, FGF18, CYP1A1, TUBA4A, PTPRD, MMP14, BID, CLTB, LYN, TST, RAB27A, ICAM1, NTRK3, FOSB, H2AX, HMOX1, CDC5L, PARP2, BTG3, IGFBP2, GGH, PPAT, TAP1, NKX2-5, ATP6V1C1, CTSV, HLA-F, CYB5B, HSPA2, MARK2, SULT1A1, FOS, CEBPG, NPTXR, PRKCD, BCL2L11, DDX21, PRKACA, IL6ST, ALDOA, CCNE1, E2F5, RASGRP1, NAT1, ONECUT1, TGFBRAP1, ARRB2, AGO2, APOM, UROD, AP2S1, TARS1, BAK1, HNRNPU, PRPF3, CHRNA5, SLC6A12, SPR, POLG2, COL2A1, BTG2, PDAP1, NPTX2, PPP1R2, CA2, EIF2S3, HTR7, NFKBIA, ATF3, RHOB, RPN1, DLG4, CDC34, SLC25A4, JUNB, GRINA, AMD1, RXRB, RFC4, RRAD, C4BPB, CYB5R1, CXCL2, ACAA1, AQP3, GCH1, GAL, TYRO3, FEN1, CLCN2, STIP1, FMO1, EPCAM, IRF1, PDLIM3, PLCL1, DNAJA1, PPIF, HSPA13, KLHDC3, GRPEL1, OLFM1, CDKN1C, MRPL23, EIF5, BTG1, ATP6V1F, BSG, IL6, SQSTM1, MGAT1, FKBP4, EPHX1, PSMC3, GLS, NXF1, SELENOW, CDO1, MAPK8IP2, SHOX2, HYAL2, STARD3, GPX3, DGAT1, CDK2, DNAJB1, RET, TFRC, POLR2H, CHKA, CNP, LHX2, POLE3, TMBIM6, NUP58, ENO2, KCNH2, MAOA, WIZ, PPT1, STK25, CCND3, MSX1, BMP2, CCK, SLC6A8, TCHH, SIGMAR1, YKT6, CASP3

Column: 12967_2025_7606_MOESM4_ESM.xlsx-HALLMARK_TGF_BETA_SIGNALING-SYMBOL
Genes (54): FNTA, SKI, FKBP1A, SMAD1, LTBP2, SERPINE1, NCOR2, KLF10, BCAR3, BMP2, RAB31, TGIF1, MAP3K7, WWTR1, ARID4B, CDK9, SMAD6, SKIL, JUNB, SMURF1, ID3, SMAD7, ENG, THBS1, CDKN1C, TGFB1, RHOA, SMAD3, HIPK2, SMURF2, ID1, TRIM33, ACVR1, BMPR1A, PMEPA1, PPM1A, BMPR2, TJP1, APC, IFNGR2, FURIN, TGFBR1, NOG, HDAC1, PPP1CA, SLC20A1, CTNNB1, SPTBN1, ID2, XIAP, LEFTY2, UBE2D3, PPP1R15A, CDH1

Column: 12967_2025_7606_MOESM4_ESM.xlsx-HALLMARK_HEME_METABOLISM-SYMBOL
Genes (188): MARCHF8, RAD23A, SEC14L1, ADD2, ACP5, ISCA1, MBOAT2, H4C3, TRIM58, ACSL6, HTATIP2, BLVRB, FTCD, MGST3, AGPAT4, RBM38, TRIM10, HDGF, LMO2, TNRC6B, TSPO2, MPP1, CTSE, EPOR, KAT2B, CDR2, SNCA, KHNYN, SLC10A3, FBXO7, BCAM, EPB42, FECH, DCAF10, CA1, ENDOD1, MARCHF2, MINPP1, RCL1, ADD1, ANK1, XK, RNF19A, GLRX5, KLF3, SLC7A11, TNS1, GDE1, ARL2BP, BPGM, ALAD, EIF2AK1, RANBP10, PRDX2, BTRC, NFE2L1, TYR, PDZK1IP1, ADIPOR1, UBAC1, SIDT2, NUDT4, KDM7A, E2F2, VEZF1, FBXO34, SLC6A9, CTSB, PPP2R5B, NEK7, RBM5, GYPC, RHD, BLVRA, CPOX, ABCB6, PSMD9, SLC22A4, SLC2A1, SDCBP, HBD, HBQ1, ALDH6A1, PICALM, MAP2K3, SLC11A2, CLCN3, BMP2K, CDC27, YPEL5, MFHAS1, NNT, SLC66A2, SLC25A37, PGLS, MOCOS, SLC25A38, MARK3, KEL, BTG2, ATP6V0A1, RIOK3, HEBP1, DCAF11, NR3C1, TFDP2, EZH1, HAGH, ELL2, RHCE, ALDH1L1, MXI1, PPOX, FOXO3, CTNS, XPO7, MYL4, UROD, GAPVD1, DAAM1, PIGQ, SMOX, TCEA1, TMCC2, ALAS2, BNIP3L, CCND3, HBB, IGSF3, HBZ, GCLM, DCUN1D1, BACH1, C3, GMPS, TRAK2, LRP10, SLC30A1, GYPA, CLIC2, OSBP2, FN3K, TMEM9B, NFE2, ATG4A, ABCG2, PC, DMTN, RNF123, OPTN, UROS, HTRA2, TFRC, SLC6A8, LAMP2, BSG, H1-0, UCP2, ERMAP, P4HA2, GCLC, RHAG, SPTB, CAT, SYNJ1, TAL1, AQP3, MOSPD1, HMBS, ARHGEF12, FOXJ2, FBXO9, USP15, TENT5C, TOP1, EPB41, CA2, NARF, CCDC28A, NCOA4, TSPAN5, CAST, RAP1GAP, KLF1, LPIN2, ASNS, SELENBP1, MKRN1

Column: 12967_2025_7606_MOESM4_ESM.xlsx-HALLMARK_MTORC1_SIGNALING-SYMBOL
Genes (199): ACTR3, FKBP2, UFM1, GBE1, SLC37A4, CTSC, CANX, RDH11, ACACA, NFIL3, GLRX, UCHL5, PHGDH, VLDLR, GAPDH, ELOVL5, G6PD, GLA, ERO1A, WARS1, CTH, ELOVL6, SEC11A, MCM2, MTHFD2, HMGCR, CYB5B, NHERF1, SLA, RIT1, GGA2, TCEA1, EEF1E1, SHMT2, ADIPOR2, XBP1, TUBG1, SDF2L1, SLC7A11, STIP1, EPRS1, PPA1, NUP205, AK4, GTF2H1, DHCR24, YKT6, HMGCS1, CDKN1A, DHFR, NAMPT, SSR1, IGFBP5, FGL2, PLK1, GSR, PNO1, TOMM40, CXCR4, MCM4, STARD4, RPN1, FADS2, SLC1A4, INSIG1, IDH1, TUBA4A, PDK1, PSMA4, CD9, EDEM1, HSPA9, HSPD1, ASNS, EBP, ETF1, M6PR, PGK1, LDLR, SC5D, GCLC, RRM2, IMMT, PSMA3, PSME3, SLC2A1, ITGB2, RPA1, TRIB3, PSAT1, EGLN3, ACLY, IDI1, PSMB5, PSMD14, USO1, TES, STC1, POLR3G, PLOD2, PRDX1, SCD, HSPA4, RRP9, QDPR, HK2, NUPR1, MAP2K3, ATP2A2, GSK3B, PIK3R3, BHLHE40, MTHFD2L, SYTL2, CCNF, UNG, SORD, TFRC, HPRT1, PSMD12, SRD5A1, PITPNB, ATP5MC1, ADD3, AURKA, ATP6V1D, TMEM97, SKAP2, PPIA, HMBS, SLC7A5, NUFIP1, MLLT11, LDHA, DHCR7, BUB1, NMT1, DDX39A, COPS5, GMPS, ARPC5L, EIF2S2, PSMG1, ME1, DDIT4, ENO1, CCT6A, NFYC, GPI, NFKBIB, SERP1, PGM1, ACSL3, PSMC2, CORO1A, ALDOA, IFRD1, SERPINH1, SQSTM1, GOT1, LTA4H, SLC6A6, SQLE, ACTR2, SLC2A3, PPP1R15A, HSP90B1, BTG2, PNP, PFKL, PSPH, CALR, BCAT1, HSPE1, TXNRD1, CCNG1, P4HA1, TBK1, FADS1, RAB1A, ABCF2, FDXR, PSMC6, TM7SF2, DAPP1, PSMC4, PDAP1, NIBAN1, TPI1, CDC25A, CYP51A1, HSPA5, DDIT3, LGMN, CACYBP, CFP, PSMD13, SLC1A5, UBE2D3

Column: 12967_2025_7606_MOESM4_ESM.xlsx-HALLMARK_APICAL_JUNCTION-SYMBOL
Genes (195): CDH15, TSPAN4, MAPK11, CLDN15, SYMPK, CD86, IRS1, RSU1, DMP1, NRXN2, PIK3CB, CD274, VAV2, EXOC4, ACTG1, ARHGEF6, MMP2, HADH, AKT2, RHOF, ICAM5, PIK3R3, VWF, ATP1A3, WASL, NF1, THBS3, B4GALT1, EPB41L2, GNAI1, YWHAH, ACTN1, CDH3, CNN2, MPZL2, JAM3, RRAS, VCAN, GNAI2, THY1, ITGA10, MAP4K2, GRB7, CTNNA1, LAYN, LIMA1, ALOX15B, NECTIN2, COL9A1, NRTN, SLC30A3, NEGR1, PBX2, ADRA1B, CRAT, SHROOM2, FLNC, MYL9, PPP2R2C, ICAM2, MVD, DLG1, CLDN7, SYK, RAC2, NLGN3, ACTN2, CD34, CDH6, CDH8, NECTIN3, MAP3K20, SPEG, MYH9, NHERF4, CLDN11, CD99, BAIAP2, CADM3, TNFRSF11B, VCAM1, MPZL1, JUP, EVL, COL17A1, PFN1, SKAP2, AKT3, SLIT2, TJP1, RASA1, CLDN5, MYL12B, CLDN18, PTK2, PLCG1, CLDN6, MADCAM1, ARPC2, NRAP, STX4, PTEN, NEXN, NF2, AMIGO1, ACTA1, MMP9, ADAM23, GAMT, TRAF1, PTPRC, SHC1, WNK4, PARD6G, CDSN, MYH10, MAPK14, ACTB, ACTC1, NLGN2, ITGA3, ADAM9, CAP1, TAOK2, FBN1, KCNH2, SDC3, SORBS3, SRC, LAMC2, BMP1, CLDN14, NECTIN1, AMH, ACTN4, DSC3, TIAL1, CD209, VCL, GTF2F1, CRB3, CLDN9, CLDN4, FYB1, INPPL1, CD276, PCDH1, LAMA3, MSN, PALS1, TGFBI, ITGB1, ZYX, AMIGO2, COL16A1, SGCE, ITGA9, PARVA, CERCAM, CDH4, MAPK13, FSCN1, CADM2, TRO, TMEM8B, ADAMTS5, NFASC, TUBG1, CDH11, CALB2, MDK, PKD1, PECAM1, CTNND1, TSC1, CNTN1, EGFR, VASP, ITGA2, ITGB4, INSIG1, NECTIN4, CDH1, IKBKG, SIRPA, LAMB3, ACTG2, DHX16, CLDN19, ICAM1, CDK8, ACTN3, ADAM15, HRAS, LDLRAP1
